Paper: PMC4768757
Gene lists read by software from the paper's tables and supplementary files (Rummagene). Names were converted to human gene symbols, whatever the organism studied; row order is not kept.

Column: v1.xml-Table_1-Gene
Genes (7): ADRB2, CYP2C19, CYP2C9, CYP2D6, MTHFR, PON1, VKORC1
